Paper: PMC9072356
Source: Rummagene, which extracts columns of genes from supplementary tables. Genes are given as human symbols even where the study used another organism, and not in the table's order.

Column: 41598_2022_Article_11426.nxml--Gene
Caption: For gene expression analysis, HGK were seeded with a density of **3**  Primer sequences of the investigated genesANXA5CASP8CASP9IL1BIL6TNF
Genes (6): ANXA5, CASP8, CASP9, IL1B, IL6, TNF
